Gene lists read by software from the paper's tables and supplementary files (Rummagene). Names were converted to human gene symbols, whatever the organism studied; row order is not kept.

Genes (2098): TMEM86B, RAC3, GPRASP1, MT-ND4L, DNAH1, NBPF15, MANSC1, SIK1, TECPR2, WDCP, TMEM62, GXYLT1, NPC1, GIMAP5, AMN1, DUSP4, UNKL, ZNF93, PRORP, ZFAT, PTPN14, ZNF345, IPCEF1, GIN1, SEMA4C, TSPAN5, KDM6A, SLC51A, TPRG1, SOCS2, ACVR2B, FXR2, SCAI, ACAD11, ITGB7, EIF2AK3, PPP2R5B, SEMA4F, ARL6IP1, B3GLCT, DGKE, TUBB2A, ABCC4, USP11, CYP2R1, CMAS, DENND2D, TULP3, GPR171, CYP3A5, RCAN3, PELI1, CORO6, ZNF416, C2orf42, KRT7, CDK17, ENO3, SC5D, DGCR2, POLH, CCDC77, TNFSF8, NCALD, PTPN7, MPC2, ZFYVE28, PBK, MBTD1, DUSP16, LBH, SUPT20H, UBXN2B, ZNF268, DIPK1A, BUB1, ZNF527, PTPRC, LMO7, FLYWCH1, UGCG, NUP153, PRDM11, OTUD6B, VPS11, MAP4K2, COQ10A, NOL8, PTPN13, EPHB6, MTRR, MCM2, FAM120B, RNF227, IFFO1, VARS2, MYO15A, ZDHHC18, COCH, PPP1R16B, SLC67A2, ITGAV, HERC1, EDRF1, HDGFL3, TOGARAM1, TYW1B, SERF1A, YTHDC2, MEGF6, RABEP2, RBBP9, ANO9, FYB1, F2R, KBTBD6, FXYD1, ATP8B3, ZNF573, QSOX2, MCC, ZNF821, FBXL8, SENP3, TAF5, C12orf75, RINT1, ELP1, NCBP1, KAT6B, SLC7A6, BEX3, OGA, ZNF880, C19orf73, HIVEP2, RNF19A, NDUFAF5, ZNF16, CCDC150, INTS4, HOMER1, RHAG, ATG4D, SH3PXD2A, CMC4, TAF4, BCAS4, HPGD, OXNAD1, PIGL, ESCO2, CCNT1, IL23A, DYNLT2, ZNF184, USP19, RAB15, ZNF398, IBA57, GPR155, TMSB15B, PHIP, COL6A2, CFAP20, ATAT1, RGS9, HEATR1, ZNF790, EMP3, WEE1, GNA15, SLC4A5, MORC4, ZNF335, SLC24A1, TBCCD1, AMMECR1L, NUCB2, OPA3, TUBGCP5, OSGEPL1, ZBTB49, ANO8, IL18R1, ZNF841, MYO19, DAPP1, PCM1, NCDN, PEX1, ZNF649, TEX29, H2BC11, MAP3K5, LY9, MCM7, DTX2, FOXP3, PPP1R21, ADHFE1, ATP8B2, UROD, ADAM19, SNX25, HIP1R, TNRC6B, ZRANB2, MGAT5, EPN2, CHTF18, TMEM259, AKNA, H2AC20, PTPN22, KNTC1, PDE6A, KIAA0586, UCN, USP42, ZNF540, AQP3, PAAF1, DNMT3A, DDX20, ZNF343, PITPNM2, USP20, ZNF91, LRIG1, MDN1, UBE3D, H2AZ1, NFKBIZ, MCL1, ZMAT3, ACTR3B, WDR19, IFIT1, STON1, MVK, ZCWPW1, TSHZ2, BOD1L1, PMM2, ALG14, H2AC8, ATP1A3, KIF3A, SAMD12, IL12RB1, KCTD11, MYO1G, MLYCD, SLC25A20, TCEANC, CFAP418, ZNF493, ACTG1, C21orf91, ZNF280C, DOP1A, LNX2, PPP2R1B, ABCF1, EDARADD, CLHC1, PLIN2, ZNF827, BICDL1, POP1, PHLDA1, ARRDC3, MYCBP2, DDX3X, PRRT3, TMEM131L, ZNF324B, PDE7A, SIT1, TYW5, LPIN1, RPS12, BHLHE40, CD109, MLLT3, CYP51A1, ERP27, JUNB, TUBA4A, ABCD2, RSKR, NAT10, VILL, CFAP70, OAZ3, ZNF17, LSM11, LRP2BP, FTH1, AP4B1, APPL2, CHN1, LIMA1, MXD4, SERPINE2, CCDC141, NBL1, H4C3, ITFG2, SPCS2, CHI3L2, PAQR3, PTPRM, RANBP1, HEATR9, TCTN3, H2AC15, PCNX4, ITPR3, MACROH2A2, PLEKHA1, LMBR1, INSL3, SFXN1, MX1, ACAD8, DMPK, TVP23C, FAM220A, CENPW, CARNS1, KRCC1, MINDY2, FADS3, OSBPL10, THNSL1, LCP1, ZNF165, MPZ, MED31, GOLGA8B, SHCBP1, IFITM1, C1QTNF3, BTG2, PRUNE1, GOLGA8A, P2RY8, THEMIS, ZNF101, ZCCHC18, ZCCHC8, INPP5A, ABCG2, GADD45B, PSME4, IFT80, BARD1, SGSM3, ZNF37A, AHCTF1, VPS9D1, LRRC37A, CCDC102A, ZNF513, TTC33, GOLGA7B, CLEC2B, NPIPA1, ATAD3B, PXMP4, SIPA1, AVIL, H2BC18, H3C10, ZNF587B, ARFGEF1, ZNF276, TOP1, CLEC2D, DLG3, USP16, OTUD7B, HSPA8, PACRGL, ITGA1, ATM, RBM5, RYR1, IVNS1ABP, SDR42E2, H2AX, NFKBIA, CD8A, MAP2K6, CPNE2, CHIC1, RAB11FIP3, TC2N, MTMR9, RHCE, ISG20, GCN1, RAB5IF, ITGB1, HAUS5, MRPL38, MT1G, PRKX, GMCL1, ARRDC5, ITGB2, MXRA7, EXOC6B, PTTG1, CNOT2, CYB561, SLC33A1, ABLIM1, SLC25A17, WNK1, CENPU, ZNF792, ITPRIPL1, GRAP2, ZDHHC13, HACE1, DBN1, UBOX5, ZCCHC14, POLN, HEXIM1, KCNN4, S100P, SPTAN1, SHPRH, GPR82, TRAPPC2, NEMP1, BBS9, SUN2, RXRB, ZNF44, PIGQ, CEP44, CD3G, PDE1B, ANKRD36B, SLC39A8, GALK2, ZNF266, NADK2, PATL2, KRTCAP3, ATP7A, NT5DC3, FAM229A, SYCP2, NASP, RGCC, MAST4, ANKHD1-EIF4EBP3, IL11RA, LRATD2, L2HGDH, LMTK2, ENO2, H1-4, AGAP4, BACH2, SAMD10, ZNF410, CCDC7, INPP5E, PUS7L, ZNF155, DYNLL1, TUBA1C, KIF20B, ZNF182, ZNF483, H2BC9, OMG, MSMO1, HABP4, PIAS3, CD2AP, PARD6B, FOXO1, CTH, RRAS2, SYNGR3, CREM, TBCE, CABP4, NCKAP1, HSP90B1, TBC1D2B, ERMARD, ZNF43, CMTR2, SAXO6, GNB5, CTTN, FANCB, PDE4D, GTF3C1, GRAMD2B, NRIP3, SH2D2A, AMY2B, HELLS, ID3, TBC1D10A, IL1R1, FGD3, CD82, HERC5, KPNA5, TTC12, SPRY1, ZNF420, WDR7, MAF, TFR2, RAB37, GPR180, PCNX1, CHCHD10, JADE1, KLHL26, MLLT6, ARHGAP25, LMOD3, CEP95, NBPF20, RNF25, PMAIP1, RTL10, COLEC12, IL2RA, PGBD1, CEP70, KLF12, C17orf67, PTMS, SKI, PBLD, ADD3, UBE2S, OASL, APBB1, MTRF1, HSPE1, E4F1, AGPAT4, GADD45G, RPP21, TCP11L2, YY2, WDR89, MMP9, INTS7, RHBDL1, TTC39C, PPP1R13B, IRAG2, FKBP11, SIMC1, AHI1, NPIPB4, NUGGC, NRBP2, FLCN, CD6, PLEKHA2, PTCD3, SETD2, TAMALIN, UTP14C, CSPP1, SLC12A2, CLASP1, CD8B, KCNK12, PI16, ZNF654, FBXO21, TJAP1, GRK5, SOCS3, ZNF891, KCNA3, LMBR1L, ZNF737, DBF4, KIF18A, C1orf54, TTC22, MAGEH1, HES4, FLT3LG, FRMD4B, ZNF254, LRIG2, APOBEC3G, DNAJB2, RPLP1, RASA2, ANAPC2, MANEA, CEP128, MMAA, STIM2, ZNF133, ZFC3H1, SREBF1, SRCAP, RALGAPB, ESF1, CD70, KRIT1, ZNF331, ARHGEF7, IGFBP4, MOCS3, PRPF39, DCLRE1A, POLR2J2, ZNF432, KCNRG, MAP1LC3A, RNF215, MVD, MTERF2, NPIPB15, VIL1, CROT, CDKN2B, SPTBN1, SAXO4, CLUH, ARID5B, CD27, PGBD4, GNAO1, ZNF141, NUP160, NME6, RAB3IP, HAUS3, NOC3L, HROB, MLH3, USP45, ZNF850, CCT6A, IL16, SERAC1, SLA, H2AC6, EXOG, GDPD1, NCAPG2, CHD7, SACM1L, RBM14-RBM4, EFNA4, CADM1, ZUP1, WDR5B, C11orf71, TTN, MMUT, ZNF286A, INTS9, GOT1, RNF157, FBXO3, RBAK, CEP290, GFPT1, CHPF, ZNF181, ZNF382, NR1D1, MBLAC2, P2RX5, ORC5, PABPC1, TRAF4, UBR1, DDX59, DHRS1, KLHL17, DRC2, ZNF225, CEP120, FAM111B, PNMA5, CLDND1, LRP12, PLEKHF1, IPPK, LAT, LEMD3, EVA1C, CNPY4, GPM6B, ABCG1, ZC3H8, TMPO, CCDC14, ZNF678, FAM169A, FBXO31, ZNF222, SRSF8, PKD1, PYHIN1, ARAP2, FITM2, SHISAL2A, USP40, NGRN, MAPK8IP1, USP37, BBS2, STARD10, CD200R1, DSTYK, NBPF9, FOXP1, FANCM, LDOC1, CASZ1, FAM217B, TESPA1, ABCB10, PLCL2, GORAB, COL18A1, MGST3, ZNF436, XKR6, SLC39A10, VPS53, SMYD4, GPHRB, MREG, TP53INP1, DUT, HSD17B7, ZNF449, USP53, ZNF519, QTMAN, CRYGS, CORO7, GPR183, PPP2R2B, ZNF486, BCL2L14, LNX1, CDK6, SLF1, PGM2L1, STX1A, DRC9, SLC35A3, NOSIP, MYO6, ERCC6, ADAMTS6, PYGM, SGSM1, IDUA, ERCC5, SCAPER, CENPK, PRC1, KLHL6, CHEK1, ZNF260, EFNA1, STXBP5, NOD1, LRSAM1, FAAP24, PTCD2, BRWD1, AGGF1, ST8SIA1, CD40LG, SLC45A4, ZNF566, LTA, PHLDB1, CDPF1, ETV7, DEK, GGACT, ODF2L, PDE3B, AKTIP, ZNF571, DCAF5, CHERP, USP13, RBPJ, TMEM273, TSTD2, XPC, MTX3, BBS10, ASF1B, RPAP2, MAP3K4, MMD, KAT2B, COL6A3, SNRNP200, NPAT, LANCL1, S100A10, PARD6G, MPZL3, DENND1B, SRRT, EXD2, CCDC61, ATP13A3, MLLT11, DDX31, FBLN7, SFI1, GPR137B, ZNF41, ECHDC2, TNRC6C, TRMT44, KIF21B, TTC4, SLC35G1, GATC, POMT1, ZNF597, TENT5C, SEC31B, DNAJC16, FAM234B, TSPAN18, WBP1, HEMK1, ISG15, ARHGAP11B, EEF2K, PCSK1N, RNF144A, IL4I1, ZNF576, NCAPH, ZNF888, ZHX2, IL2RG, HSD17B1, TRIM39, FUT8, NDUFAF7, WWP1, LAYN, RBM26, ZNF653, NOP9, DOCK10, NDOR1, TNF, ZNF793, ZNF354C, TBC1D25, ZNF10, HSF4, ZMYM3, MPV17L, RGL4, CBX7, ZNF800, GZMK, IRAK2, YAE1, PPME1, CORO1B, FBXO44, CFAP44, TIPARP, SBF1, SENP2, SLAIN1, TTC9C, SEC14L2, INTS6, OR11G2, DNAJC27, GPLD1, SHQ1, SP140L, OTUD3, ZNF451, HCN2, RNF212, ZNF337, GFM2, SLC4A8, SKAP1, ZNF619, WHRN, GATA3, N4BP2, TFDP2, IL21R, CASK, CACNB3, KLHL11, ACY3, CXCR3, IPO13, AGAP2, ZNF544, RAD51B, EIF2AK1, TFRC, ERN1, CAPN12, PRR22, LPAR5, DHX33, POLR3E, FKRP, ZNF148, LXN, MYH10, HSPH1, PTGER4, TGFBR3, YES1, DENND4A, ATP10A, TRIM14, FASTKD1, CCDC102B, GOLGA2, HELZ2, CDCA7, PRDM2, TSEN54, IGIP, NUP205, PSD, SLC2A1, NSUN6, TIGIT, ZFP82, GLS, BBS4, CCNE2, ZNF264, ZNF429, BORA, ITGA3, RANBP10, SACS, CLSPN, ABTB3, MDM2, UQCC1, SERPINB9, C1QTNF6, GYPC, RBX1, TFDP1, JADE2, AURKC, G2E3, WDR36, MPHOSPH8, CYB5D2, ZNF839, EPS8L2, OGT, LRBA, MIGA1, TMEM123, TRIM66, PPM1N, LYPLAL1, RAPGEFL1, TP53INP2, CHD1, GIMAP7, H2BC5, GBP5, PHLDB3, RIPOR2, MISO1, TMEM143, PRXL2B, ZBTB11, ATAD2, WDR74, TNNC2, HMBS, PRMT7, ZC3H12D, LRRC37A3, PPP3CC, NUP35, ORC2, DBT, ITM2A, USP1, ARHGAP33, NT5M, SPG7, TUT4, FABP5, ZBTB10, PDCD1, BRD1, USP34, HAPLN3, KCTD9, AK1, SPIN3, EPHA4, ACSL6, USP6, GCNT4, PBXIP1, ZNF644, H1-3, TMEM184C, FBXO38, FBF1, TNFRSF4, TRMT13, STIMATE, LYAR, NCOA7, ANKRD16, LPIN2, APOBEC3D, ZNF771, CUBN, CCDC85C, MSI2, RIF1, CASTOR1, NRDE2, CEP135, DAPK2, OR4D9, HLA-G, SLC16A4, TRIM68, H2BC21, SMARCAL1, CENATAC, PMS1, VAMP1, AXIN1, TRAF5, SRGAP1, TENM1, KIAA0319L, FYCO1, ACTR3C, ZFP30, NCK2, BCDIN3D, MAP10, DCAF4, SH3BP5L, ANKMY2, CAMK4, TMEM245, MAP3K6, PLEKHN1, HELB, TNFAIP8, PTPN4, PLAG1, ALKBH8, ACADSB, PRDM15, TMEM243, TMEM161B, KRI1, GPR18, SLC4A7, GSTM2, APOBEC3F, HSPD1, ZNF683, GMNN, DOCK9, SIRT1, ZNF718, KDM8, HMG20A, SMC2, FANCI, RASGRF2, SERINC5, ELAPOR2, RASGEF1A, NUF2, PIK3C3, SPON1, PIM2, ATP5MGL, CCDC180, PLK3, RUNX1, GADD45A, CWC22, NCAPH2, ZNF578, ZNF510, MYH11, RTKN2, GET4, RNF115, AK5, STAM, RFESD, ITGA6, ASIC3, STMN3, KIF21A, CKS2, NLRC5, PRMT6, MON1A, LDHA, PLEKHG1, TMEM67, KLC4, APPBP2, PHLPP2, KDM5A, LSS, SKIC3, PLEKHA8, FZD3, ADAT2, REXO2, SLAMF1, THOC1, RB1CC1, ZRANB3, CNNM4, SESN3, LCK, H2BC15, GNG2, NUDT6, PATJ, UPB1, ASPM, IKBKB, MRC2, CNIH2, TPX2, OBSCN, GVQW3, TMEM79, MX2, UBE2O, ZNF582, PPP1R3D, PIM1, KANSL3, FANCA, MCAM, PAG1, MCM3, SV2A, GDPD5, ACTR5, OR2A25, ZNF765, ZDBF2, MED17, TYW2, H1-10, PITPNC1, S100PBP, TAF1, SLC40A1, BCLAF3, CEP76, ZNF45, LINS1, LRRC32, P2RY11, MORN3, STAMBPL1, TRIM16, SYCE1L, CPAP, ZNF570, ME3, SLC38A2, RIMS2, SYNE1, RALGPS1, RESF1, FAM229B, PER3, CARD11, TCAF1, CEP131, MRPS24, CNTD1, GALNT11, CES1, TOX, MIB1, FHIP2B, TMEM135, CENPL, FBXO32, PIK3C2B, TRPS1, PLEKHA5, TSPAN2, CTU2, GPHRA, SUSD4, CXCL3, TBC1D32, CFAP184, ULBP2, GOLGA6L4, MYO1C, MT1F, CEP164, NSUN4, CCR6, EPB41, ZEB1, MYEF2, ZNF506, BTN3A1, DNAJC9, ZNF808, SWT1, LMBRD2, ZNF862, PLK2, PSMB9, HSP90AB1, RIMS3, SLIRP, TSHZ1, HMGB2, KLHL27, GPAM, MFAP3, ZNF407, G3BP1, CCND2, UBASH3A, CEP152, RBM12B, ATF2, SLC41A1, JPT1, LMNB1, MYL11, PAN2, CDHR3, VPS33B, ITK, CCDC120, KPNA2, C12orf60, PCOLCE, KYAT1, PPP2R3B, PCNX3, UBR5, WDR47, KLC2, CHD8, HMGN2, ERAP2, AGER, TEX12, MTNAP1, PLAAT4, ZNF354B, NAALADL1, BCL9L, SIRPG, CIAO3, LETM2, ESS2, ESR1, TBCK, FAM222B, ARHGAP11A, SGCB, BDP1, P2RY10, GPR174, SLC35F2, CBR3, CRYBG1, CITED2, TRMO, LEO1, CBFA2T2, SLC25A34, B3GAT2, SLC35E2B, GPC2, GBP3, SLC25A30, TNFAIP3, CES4A, PTGDS, PLCG1, TMEM186, GLB1L2, GSDMB, GABARAPL2, KNOP1, TRAT1, CBX8, UGDH, TARS2, TCEANC2, RNASEL, PLCXD2, SLC7A5, IL6ST, PPP1R12A, ZNF287, WDR55, SDR42E1, PASK, CBX4, ENC1, SOCS4, SLC30A6, ZNF419, IFT38, SBK1, ITIH4, SNTA1, CENPM, PRDM8, BCAS3, FCMR, TBX21, KLRG1, NUP133, SPDYA, KIF16B, CHMP1B, AP1G1, FCRL3, ZNF525, PNMA3, H1-1, GPHN, TOPORS, ZNF140, FBXL16, DHFR2, CASP8, USP18, LDHB, TAF1A, ELAPOR1, DPP4, CCDC152, CERS4, PCBP4, SOX13, BLTP1, TTC14, SLC6A16, TMEM156, ZNF100, WDR35, HNRNPU, H4C16, REV3L, TNIK, SLFN5, FBXW9, UBE2H, ARHGEF5, SECISBP2L, DNAJA4, RACGAP1, RAD9A, CIDEB, MANF, IFI6, B3GALNT2, LEF1, ERFE, SP140, TMEM201, IL7R, DET1, ZBTB37, MTRFR, CBLB, PCNT, TMEM204, PLPP6, EDA, ZNF517, NSD2, ZNF699, ZNF624, HSPA5, STAG3, SEC24B, MYBL1, UBE2T, GRAP, ZFPM1, TRIM73, ARHGAP35, DYNC1H1, TTPAL, VSTM4, APOLD1, MFGE8, EXO5, TSLIG3B, EIF3C, NBPF12, HEMK2, MFHAS1, ZNF682, PLK4, ELL2, EFR3A, AMMECR1, DYRK2, CLU, ANXA1, MT-ND6, GOPC, KCTD13, ZNF230, THAP6, SORL1, PRDX2, CDKN3, ZFP36, GALM, INTS2, FASN, SLC29A3, TULP4, ANKZF1, POLR3A, SLC25A4, MCOLN2, TPH1, GPN2, ALMS1, MAP3K10, TMEM191C, ASH1L, MAP4K1, C2CD2L, FAM120C, CEACAM1, CRIP2, ZNF383, PCYOX1L, MDC1, PLEKHH2, MEAK7, APBB3, ITPKB, CSNK1G3, RIC8B, DDX51, ATRX, TAF4B, SLC2A3, TRIM46, ITGAL, AP3M2, ANKMY1, EEF1A2, FLNA, FCSK, CORO2A, MED14, KHDC1, SUMO4, SLC35A2, ZNF80, H2AC25, TMEM181, TUBD1, RCCD1, OCLN, LRCH1, ZSCAN32, DMTF1, FXYD7, PIBF1, UPP1, BYSL, TNFRSF13C, ANAPC4, UBALD1, BATF, SLC25A44, ANKRD6, ACO1, AKAP9, POT1, USP36, RIPK1, CASS4, PCNA, ZNF829, MAL, ORMDL3, HS3ST3B1, PHF3, USP46, ABHD17A, SYTL3, MOV10, GINS4, FCHSD1, DDX47, ZC3HAV1, DSTN, DUSP5, RAB39B, TBC1D31, C1orf56, RTTN, ZNF568, AGAP9, F5, SDCBP2, SGTB, CDYL2, ZNF71, CAPN5, CLDN15, RNF43, AGL, CD80, SMC4, GDAP1, POU2AF1, ZSCAN25, PDE4B, DGKQ, ZNF274, ZFP36L2, RAD51AP1, RETREG1, MAP3K9, TAGAP, FANCD2, ATXN7L2, SYT11, LSM14B, CYFIP2, UTP20, AKT3, CYTH3, PEX12, SLC35D1, ZNF738, EFL1, CEP43, ZSCAN30, PLCD1, DHX36, BTN2A2, NDFIP2, PABPC1L, CSGALNACT1, CHORDC1, SRPK1, FGFR1, RADX, PARP12, ERMP1, MISFA, ZNF791, TUT1, ALKBH6, TAF5L, SFMBT1, CALR, BRD8, TCF20, NOP2, MACC1, ZNF461, TNFRSF18, H1-2, HSPA1L, SH2D3A, CPNE7, CSKMT, LSG1, HNRNPAB, SPSB1, CELA1, MON2, SLC71A1, CALCOCO1, CD226, TBC1D19, CARF, SMAD4, SSX2IP, RPS6KA5, NIBAN1, MFSD8, PLXNA4, ZC2HC1A, ANGEL2, CHD4, CD79A, IFNG, TSPOAP1, FOCAD, ZBTB41, TRANK1, OTULIN, ZNF606, SLC16A10, TRDMT1, TRAF3, COG1, TUBG2, SLCO4A1, SARAF, KLHL25, SELENOS, GPD1L, PIGV, ZNF180, ZNFX1, EZH2, ANKRD28, LTBP3, ZBTB32, DLG5, NOL9, NELL2, IRS2, REM2, ANGPT2, TTC39B, WRN, TRIP11, ZNF75A, ZNF816, MCF2L2, CLCN3, CPOX, RAB29, ACE, CKAP2, IFRD1, TNFRSF9, NFKBIB, ZNF875, LZTS3, DFFB, CENPF, CCDC142, BBS5, CTC1, ERCC6L2, C11orf98, PDZD4, DGKA, SMIM8, RANBP2, DCAF4L1, HSF5, ELMO3, TXN, ADTRP, TRIB2, SCFD2, DDIT4, CCDC93, BCL2L15, HNRNPA1L2, RETSAT, C13orf46, CDC42BPG, PIK3CA, LIN52, CCDC157, ZNF175, NXPE3, GABARAPL1, ZNF584, PRR5, ALS2CL, NUSAP1, NRIP2, MAN2A1, GIMAP6, KLHL9, JUN, TMEM14B, NIPAL3, ARID1B, PCED1B, SPATA13, TNFRSF25, VWDE, ZNF324, PCNX2, OSBPL3, ZNF224, RAPGEF6, CCR4, ZNF236, DZIP3, NDC80, WDR27, CEP250, ASB3, METTL8, PPP2R3A, FBXL18, MDM4, KLF2, LTB, KDM4A, BPTF, DOK2, ZNF85, CAMK2N1, ZNF543, ZBTB25, PLCL1, NR4A2, ZBED4, CSTF2, CCT6B, ATF7IP, ADAT1, ZNF620, TBC1D4, PLXNA3, MICAL3, ARSK, NFS1, PBX4, ZNF528, HIPK1, TKTL1, GARRE1, EZR, FBXL17, SUCO, PARP8, KLRC4, SAMSN1, C11orf96, ZFAND4, SPDL1, OTUD7A, C9orf40, TMEM88, ZNF417, TUFT1, MPHOSPH9, AMIGO2, MEN1, LITAF, TGDS, ZNF813, TRIM52, NFKB1, CCDC78, FLNB, C10orf88, CD28, SKIC2, FBXO22, CAPS, H2AC11, RICTOR, ACTA2, NEK2, MYC, RABEP1, L3MBTL1, DROSHA, PEX3, LIG1, ADM5, TUBE1, PEX6, NTNG2, ARL15, C1orf50, ZNF441, LAPTM4B, CENPE, BIRC3, BTLA, CSRNP2, MSANTD4, HHAT, WDR86, ZNF831, DNAJB1, DISP2, TMIGD2, OPTN, GLMN, ABTB2, IKZF2, TUBB4B, PDP2, WDHD1, RHEBL1, IL4R, TOM1L2, HARS2, GINS2, HOXB7, PEX7, HDAC4, ETAA1, IRF2BP2, CDKN2A, APBA3, NR4A3, ADGRL1, NIPBL, BMERB1, KLHL3, LMAN1, MTR, DMGDH, ZNF550, AKAP5, CXCR6, HPS4, UTP25, BLK, BRCA2, TP53BP1, TRIM23, ZNF783, RFX3, ZNF507, PARG, AGFG2, CHAC2, ST3GAL3, CXCR5, TRAK2, TLE4, PLA2G2C, SLC16A11, FIGNL1, CRYZ, ANKRD46, CUL9, ZNF142, WBP2NL, ADCY4, TNNT3, ZNF490, SNX13, CYP27B1, TBKBP1, VPS13B, FAM221A, SZT2, PKNOX1, TLE2, ABHD3, GPR68, IFT122, SLFN12L, SIDT1, NRG4, H2AC21, ZMYM1, CARMIL2, DENND4C, PARP15, DCBLD1, STOM, SAMD9, ST6GALNAC6, TUBG1, TNFAIP1, PRPF38B, DDIT3, DTX3, KLHL20, CHMP7, MXD3, ZNF724, HCRT, ABCA5, TSPYL2, STPG1, CEP97, ALOX5AP, PPP2R5D, LZTS1, NEMP2, DCTN5, RPL22L1, DIP2A, TBC1D10C, ANKRD36, VPS13A, CEP162, ANK3, DCP1B, ACP6, EOMES, ABCC10, ZXDA, MDK, KCNJ14, ANKS3, SP4, SARM1, ZNF250, APOA1, HSPA1A, CRTAM, MLF1, FBLIM1, DND1, CIT, SNURF, DDX11, HIVEP1, WDR62, VIM, HEATR5A, DPY19L4, FBXO7, GCLM, TRIM32, ZNF707, ZNF549, TMEM119, ATP5IF1, CCBE1, MTERF1, CCDC82, MT1E, STK39, DMTN, ANKAR, SLC1A2, DSCC1, FAM184B, CD7, ST6GAL1, MTBP, CD5, MAP9, ESR2, ZSCAN18, MITD1, FHL2, LCTL, TMTC3, CDC25B, SCML4, SATB1, CTDP1, CLIC5, CCNF, PRIMPOL, SPNS3, CD274, FCRL6, BEND3, L1TD1, SYTL2, PAK4, ANKRD37, SELENOM, EIF5B, VPS54, SLC16A1, OBI1, FAM13A, FAN1, FYN, CHAF1B, SLX4, NUDT4, SACK1D, SERTAD1, ATG16L1, MCM4, CD84, ABHD17B, PRDM1, SLC35D4, TUBGCP4, ATAD5, STXBP4, KCNAB3, CASP8AP2, ZNF626, MT1X, ZNF778, KIF23, GPSM1, AGBL3, CEP295, ZNF680, RAB30, POU6F1, SEC11C, HOXB2, SLC39A14, BPGM, MAP2K4, ZFP64, ZBTB20, GIMAP4, AFDN, BTBD9, PPP1R15A, RNF207, GRAMD1B, HES6, TRAF1, FAM149B1, TAS2R14, LRRC2, LTBP4, GSPT1, GPRIN3, STAT5A, SMC6, TCF7, UBXN8, TMPRSS13, TBCEL, D2HGDH, COG6, KNL1, TRABD2A, HARBI1, PILRB, HAGH, ZNF558, CCR7, ATP8A1, ITM2C, OXSM, TAF1C, PLXDC1, ARHGAP10, PRDX1, EFCAB7, GPATCH1, DUSP8, PFN2, PAQR6, DGKH, C1QTNF12
Column: 41467_2021_21177_MOESM3_ESM.xlsx-Baseline_vs_2w_After_second_Inf-Symbol
Caption: proportion of CD4+ helper and T-regulatory cells (Treg) 2 weeks after first infusion (Fig. **1**)  Supplementary Data 1

Paper: PMC7870932 (part 3 of 3)
